Paper: PMC9365554
Gene lists read by software from the paper's tables and supplementary files (Rummagene). Names were converted to human gene symbols, whatever the organism studied; row order is not kept.

Column: aging-14-204172-s004.docx-0-Receptor
Caption: receptors and obtained 130 pairs docking results after mass molecular docking using AutoDock Vina (**Supplementary Table 3**)
Genes (5): IL1B IL6 MMP9 PIK3CB PTGS2
